Paper: PMC4504419
Gene lists read by software from the paper's tables and supplementary files (Rummagene). Names were converted to human gene symbols, whatever the organism studied; row order is not kept.

Column: 13229_2015_34_MOESM1_ESM.xlsx-Sheet1-Additional_File_1_-_Genes_ovlerapping_or_nearest_GWAS-NR_association_peaks_Hussman_J_P_et_al_2011_Mol_Autism_1_1
Genes (661): RUSC2, MYO10, RORB, NOL4L, MTMR7, KRT78, OSBPL9, ATRAID, RTN4, SGK1, COL9A1, TRIM32, KCNN3, RIMS1, GNPTAB, CALD1, PRDM6, TENT5B, ADAMTS18, MCC, NRDC, SLC16A12, NFIC, PIM2, INPP5D, HLA-B, FGF3, GPN2, BACH2, DLGAP2, MARCHF2, COBL, TYR, CAD, ZNF618, KCTD8, POFUT2, TMEM132D, NBPF10, MYLK, GPATCH3, PPIAL4C, C1R, TG, LIPA, IRF1, THAP2, ANKRD44, SP110, VEPH1, ZNF516, PCDH18, DNER, SYT6, TAMM41, DNM3, GRIK2, NPHP4, PTPRN2, ITGAE, SAFB, KCTD1, C1RL, PRELID2, NKX6-1, GPR176, KBTBD2, GRIPAP1, LRRTM1, ACTL8, NSUN7, TMCC3, TLX1, SLC8A1, BCL10, DDAH1, RHOXF2, JCAD, CNTNAP2, IFIT1B, FKBP9, MYLK3, NAALADL2, PLA2G4A, SVBP, LRSAM1, DOCK8, TIMP3, TIMM22, SOCS2, SUV39H2, PTPRM, GDNF, SLC38A4, NUDC, CD320, TIMM17B, SLC17A9, PDE4D, P3H1, TMEM150A, KIFAP3, OVCH2, EN2, IQCF1, FAM13A, SLA, DMD, MEIG1, TPK1, ETV3L, GPR149, SP140, NBPF15, NWD2, SLC24A4, HSD17B11, LINS1, PQBP1, ADGRL3, IGSF21, PGCKA1, ABR, AGAP3, OSGIN2, RAD51D, CTNND2, RASGRF2, NCOA3, DNAAF1, DCP2, MYH15, SHANK3, SLMAP, MRPL58, KCNIP4, KCNIP1, NBPF20, ADAMTS12, RGL1, SPATA13, COXFA4L3, HDAC8, MYO6, PTEN, SORCS1, PLXDC2, AFG2B, PROK1, TNS1, MYOF, ASB7, SIX3, PITX1, SYN3, TEX55, CADPS, CHURC1-FNTB, CDC42EP4, TIGD2, VAMP3, SYNE1, ZNF24, STAP2, IQGAP2, RNF111, PACRGL, TM4SF18, SLC24A2, AADACL2, PALM2AKAP2, RBFOX3, STXBP5, TENT5D, CDH11, SYNPR, RAP1GAP2, TOX, CLIP4, PRKCA, NFIB, CACHD1, STON1, GMPR, MBD5, RFTN1, KLHL29, CIMIP2B, MAMLD1, PALD1, HIPK2, ZNF423, IQCF2, RELL1, PATJ, SLC6A13, NTM, PIK3C2B, F2RL2, FHOD3, KCNAB2, SNPH, RBFOX1, SEMA5A, JARID2, CNKSR3, COMMD10, KCNJ4, DHX36, FBN3, INMT, CSMD1, NTRK3, CGNL1, CACNA2D1, IFIT1, AMIGO2, MACROH2A1, MOCS2, SHISAL1, SAMD7, SAFB2, SRL, LRRTM4, DAB2IP, FOXN3, PSD3, CTNNB1, INTS3, ZNF519, FGF13, NCK2, TMUB1, GTF2A1L, COL13A1, OTUD5, DOK5, AMBP, CCL25, NMNAT3, IFIT2, SGCD, SLC30A6, KIAA1217, DGKI, NTNG2, FYN, PRDM12, KCND3, MTHFD1, PRSS2, ERMAP, BFSP2, VAMP5, NDUFA7, RBFA, TMED3, DOK6, MICAL2, FAT1, TPGS2, PDE2A, KIF26B, FREM1, CACNA1G, RNF181, CEP104, SH3GL1, PEBP4, OR51E2, CHRNB4, PANK1, CYLC1, WWOX, TRNP1, ZSCAN30, ZNF691, IFIT5, PTX3, CHD1L, NBPF8, EYA1, NEDD9, LMOD1, UBL7, TMEM184B, PPP2R2B, CTNNA2, CTNNA3, CUX2, NIBAN2, PDK4, HNRNPM, GABBR2, ZFHX3, RHOXF2B, DMRT1, IL17RA, PTPRG, FGF14, GLB1L3, ALK, XIRP2, ROBO2, TGFBR3, TEAD1, SEMA6A, ADGRG3, FAIM2, GNG2, EFCAB11, B3GAT1, BAIAP2L2, KCNMB1, GPM6A, PPIAL4A, FLT3, PRSS1, SLC7A7, ANKRD22, TBL1X, MBOAT1, PAX8, KXD1, C1QTNF9, CDH2, KALRN, ARHGEF26, UNC13B, GALNT13, SLC30A4, SPON1, UNC5D, AQR, GPC6, PAGE1, CDH8, PDE10A, FER, NID1, CDH9, AUTS2, NPAS3, UBE2QL1, MCM7, LEPROT, PLS1, ANGPTL4, LEPR, CLP1, AFTPH, HSD17B13, CDH13, TUSC3, MACROD2, MYO16, RP9, RAB11B, SPTB, DCHS2, LIPM, PACRG, PDZD2, LURAP1L, CACNA1I, SLC27A3, OSBPL6, DCLRE1C, DOCK1, CDH4, SEC62, SGCZ, PTPRT, MAP3K8, TEX13A, SPATA16, ESRRG, ELOVL6, STX18, SLC2A8, SLITRK5, PKP4, RIMBP2, TMEM135, STON1-GTF2A1L, SORBS1, OPCML, SCD5, HACD2, STK32B, SH3TC2, MYRIP, RFK, CCSER1, ARHGAP40, EPS15L1, SEL1L2, TUBA8, CLEC2A, RUNX1, RTN4RL1, MAGI2, SCARB1, ELL, TSPAN9, TLCD4-RWDD3, KCND1, SVIP, THSD7A, GDF15, LRMDA, ELMO1, TAF6, SPATA20, GUCA1C, ADARB2, KCNQ5, IL1RAPL2, ASTN2, NRXN1, ADGRG1, KCNQ1, CRYBB2, CACNG4, PRDM16, ATP8A2, CNTN3, PLPP6, SVIL, ARHGEF28, ZNF396, MPND, SSBP4, LGR5, UTP25, SEMA7A, AP4M1, PUM2, MTRF1, NCAM2, LRRTM3, SEMA4D, BNC2, NTMT2, IQCF3, PCDH9, FRS3, SLC13A3, KRT79, GRM3, C1orf174, CCDC148, HDAC9, PTGER2, DHRS3, ITGA9, SPRY4, FRK, SETD7, PPIAL4E, FBXO32, KDF1, SOX14, PLA2G6, NUDT9, CAMTA1, NOSTRIN, GLB1L2, PARD3, MAFF, LRRC25, DNAH11, PPIAL4F, APOBEC4, ZFC3H1, GPX2, CDCA7L, EPSTI1, MYH13, PIWIL1, LHCGR, PARVA, ELAVL1, MSI2, MORC1, KANK3, SERPINE2, FKBP8, HLA-C, CXCR4, PPM1H, AVL9, EPB41L4A, APBB2, TMEM132C, ADGRF1, DFFB, PLEKHG3, DDX20, TAF1C, AGBL1, INSYN2A, MYO18B, SRGAP3, NBPF11, GP2, PRKAG2, ANKRD34C, ARAP2, CPVL, GDF10, GALNT17, SPATA6L, CDH17, RPS28, KIRREL3, CNTN5, DNAH17, RTN4R, PCBP3, FAT4, PEX5L, PIWIL4, RYR2, FGFR2, DGKG, KLLN, PRKN, LARGE1, ENGASE, RASGEF1C, TRIP10, SH2D3A, SACK1B, ORC4, ANTXR1, CAAP1, XKR6, ZDHHC21, SLCO5A1, C1orf50, PGS1, SEZ6L, BICD1, PIGC, RGS7, BHLHE40, COL27A1, CEMIP2, SLC9A9, EPAS1, SLCO2A1, TMEM108, RAP2B, CEP128, IQCF5, HPF1, CERS4, ATXN1, GCNT1, DDX24, FLRT3, IMPG1, CHURC1, NRK, ISYNA1, YPEL4, TNIK, FSD1, IFI27L1, NT5C3A, GRIK4, MAGEB16, GARNL3, CEACAM21, ATP9B, PARD6G, TENM2, DMAC1, SPANXN3, GBX1, CCDC179, ITGBL1, OXA1L, NBPF9, APCDD1L, METTL24, CERS6, TLCD4, ZNF397, IFIT3, FMN2, NRG3, ASIC2, MYZAP, DPP6, PDLIM3, CYYR1, TENM4, TMEM18, FSTL4, SPIN3, JPH2, F13A1, CTNND1, GCOM1, NAB1, CDYL2, ADAMTSL1, DPH6, SULF2, TAFA4, TOX2, NBPF14, COL19A1, LMNTD1, PPIAL4D, MSH2, SLC1A1, BBS9, CRISPLD2, MFSD6, VPS37A, CNGA3, POLR2M, RBMS3, PTPRK, DTNBP1, PCED1B, SPRY2, TSHR, PGPEP1, AMPH, CCNY, GRK5, C1orf105, RGS4, CREB5, SCARA3, KCNH7, CSF2RB, HASPIN, PRICKLE4, SDCBP2, RNGTT, USP13, ITGA2, DDO, IGSF11, EQTN, PLPP4, PTPRD, VWA8, SLC35A2, SLC16A7, NR0B2, STK33, EML6, ARPC5, SKI, MEIS2

Column: 13229_2015_34_MOESM2_ESM.xlsx-Sheet1-Additional_File_2_-_Genes_with_at_least_two_rare_MAF_0_01_damaging_SNVs
Genes (47): SLC35A2, PIM2, CCSER1, TENT5D, FGF13, HLA-B, ADARB2, TEX13A, NRK, PUM2, CRISPLD2, MYLK, SLCO5A1, TNS1, TOX2, GRM3, SYNE1, ADAMTSL1, KCND1, PIK3C2B, VWA8, NBPF14, HDAC8, LGR5, FREM1, TMEM132C, RAD51D, SEMA6A, ETV3L, DNAH11, GRIK4, MAGEB16, CYLC1, PAGE1, SPANXN3, SPATA6L, DMD, MAMLD1, IL1RAPL2, KCNH7, TBL1X, MYH15, PQBP1, SAFB, CAD, TMEM132D, CACNA1I

Column: 13229_2015_34_MOESM3_ESM.xlsx-Sheet1-Unnamed_4
Genes (231): PDK4, INPP5D, TMED3, SLC24A4, TAF1C, SH2D3A, BBS9, SDCBP2, PATJ, SRGAP3, IL17RA, GBX1, EPAS1, DNAAF1, PTPRN2, RBFA, ADAMTS12, PTPRG, CEACAM21, DCHS2, SLC17A9, CGNL1, SLCO5A1, DOCK8, KIF26B, ESRRG, INMT, MYO10, ADGRF1, FAT1, COL19A1, ROBO2, ETV3L, DTNBP1, MYH15, CSMD1, CCNY, ERMAP, CTNNA2, MACROH2A1, PLA2G4A, PEX5L, ZNF423, FREM1, FMN2, HSD17B13, GLB1L3, TSHR, SEMA6A, NBPF10, KALRN, FER, MTMR7, PLA2G6, CYYR1, IFIT2, PARD3, HLA-B, KCNQ1, ENGASE, SVIL, EPSTI1, ARHGEF26, TMEM132D, MAMLD1, SGCZ, STON1, COMMD10, SLC27A3, GUCA1C, ANKRD44, AGBL1, ALK, GLB1L2, C4orf50, DCLRE1C, CNTN3, RNF181, TUBA8, GCOM1, SPANXN3, ARAP2, NRK, BFSP2, GNPTAB, CCSER1, TOX2, DOK5, HSD17B11, ZFHX3, DDAH1, CLEC2A, NUDT9, STK32B, PLEKHG3, ITGA2, GTF2A1L, EML6, DNAH17, FAM13A, TENM2, COXFA4L3, APBB2, OSBPL6, TG, MYLK, SCARB1, CACNG4, SLC16A12, SLC30A6, MTHFD1, LHCGR, COBL, CADPS, C1R, IFIT1, PTPRD, KLHL29, PDZD2, P3H1, PACRGL, VEPH1, VWA8, METTL24, ANKRD22, IQGAP2, IQCF1, PARVA, TENM4, SLC8A1, UNC5D, CNTN5, SP140, ITGAE, NPHP4, SLC13A3, GPX2, TGFBR3, LIPM, PUM2, SAMD7, LIPA, SETD7, ADARB2, MYH13, ELOVL6, RIMS1, GP2, COL9A1, GPR149, NID1, XKR6, NRG3, IFIT1B, AMIGO2, C1orf174, OSGIN2, CACNA2D1, ADAMTS18, COL27A1, RGS4, EFCAB11, AMPH, EYA1, KRT79, THSD7A, CLP1, DDO, EPB41L4A, PRDM12, CYLC1, POFUT2, ARHGAP40, SPATA6L, GPATCH3, C1orf50, MEIS2, KIAA1217, TOX, MYLK3, MTRF1, NAALADL2, SLC24A2, ZNF396, MYOF, CLIP4, CDH17, HIPK2, MORC1, CPVL, AFG2B, RTN4R, OVCH2, DGKI, FHOD3, ZNF519, TM4SF18, SPATA20, CEMIP2, DOCK1, KANK3, DNAH11, PANK1, SLC6A13, PDE2A, UTP25, LMNTD1, TYR, SYN3, EQTN, LRRTM3, KIRREL3, SH3TC2, SACK1B, MRPL58, DGKG, NMNAT3, CHD1L, CNGA3, COL13A1, NTMT2, ATP9B, VAMP5, SPATA16, FBN3, ARHGEF28, LRRTM4, XIRP2, HDAC9, RUNX1, SLC7A7
